Paper: PMC3610214 (part 3 of 4)
Source: Rummagene, which extracts columns of genes from supplementary tables. Genes are given as human symbols even where the study used another organism, and not in the table's order.

Column: 2044-5040-3-3-S6.xls-Supplementary_Table_6-Unnamed_2
Genes (2213): SOCS3, KCNA10, SEC63, CSNK1E, RARS2, DZIP3, FTSJ3, TUBB, TIMM50, PPP1R14A, PHF8, HMGB1, TNPO3, H4C9, CYP4B1, PLCG2, RB1, ACTA2, CCDC186, CCDC47, FLII, EPB41, H3C1, ANK2, ADAP1, DGKH, DISC1, HERC1, USP20, S100A4, INSC, MRPS16, ZNF276, LSM14B, MAP3K3, OPA1, UNC5B, ACTN3, MEN1, TRIO, SIAH2, DHX37, COPB2, RAB8B, UBE2E2, RFC2, PIP5K1B, ATP5IF1, SPOCK1, NDUFA12, USP32, SMARCAD1, PRKCH, CLU, PRKAR2A, CSRP2, ING3, TRPV4, NFKBIA, ELP5, NUDT18, ACACA, HDAC7, PDCD11, AIMP2, ATP6V0D1, SIT1, HSPA6, INSR, NEK9, VAV2, ATXN10, RPAP1, LUC7L2, SMARCB1, UBE2M, MAP3K7, A2M, PSMB6, TNIP2, SNX17, PHB1, MRPS5, RSU1, SNCA, SAR1A, RPL12, DNAJA2, CSK, IL4R, KHDRBS1, PAG1, ARPC2, NR4A1, ZBTB9, PALLD, NR5A2, PTPN11, RTN3, PYHIN1, NABP2, MYBPC2, SLF2, DOCK5, SIRPA, PDLIM5, RASGRP3, BAG6, TFAP2A, KMT2D, TWF2, ZCCHC13, PPP2R1A, BIRC6, USP9X, FOS, POLR2L, OSBPL10, SLX4, MED30, SIGLEC12, MYO1C, PDGFRB, MAP4K1, MAP3K1, CDC26, APOL5, CNOT3, SMC4, PATJ, HNF4A, CCDC136, CHORDC1, BDKRB2, RIPK3, CD33, STK24, RAB5IF, RCN1, ECT2, CKS1B, DSP, SF3B1, UBB, MYCBP2, YAP1, CTSD, PPP1CA, KIT, ATG7, AMOTL1, PPP2CA, CREBBP, TAF9, ANKRD28, MSTN, POLR2D, PTGDS, RBBP4, RYR1, UBE2V2, CALCOCO2, CFAP91, MED23, H2AX, GAB1, FLNB, GABARAPL2, TBC1D17, BMPR2, ATP5F1D, DHFR, MYOT, STARD13, TOR1A, PRKN, SRCIN1, PRLR, SIN3A, MRPS7, TEK, NEK7, PDCD6IP, PRKDC, HDAC5, BTRC, STAT5A, PAN3, TSC22D1, TTR, TCP1, EXOC1, G3BP1, NDRG1, PLEC, SYNE1, LIMS1, CPSF7, PTK2B, NTRK2, BRF2, POLR2A, ANAPC4, BRD7, SPRR2A, UNC45A, HDAC3, BUB1, KAT8, GLUL, USP21, GC, TSSK6, RPL37, PROM1, SHB, RPL36A, AKT1, WRAP73, LAMTOR5, SH3GL2, DAB1, FRS3, PSMD10, ZFP36, STOM, TMEM33, SOCS1, PAFAH1B1, GTF2I, KPNA1, KIDINS220, MTCL2, XRCC6, THOC2, DNASE1, HOOK2, PCBP1, LILRB4, PDCD1, NECTIN1, SYBU, CCL7, PSMB1, SUDS3, SPRY2, SETD2, GLUD2, CAD, TRIM32, CPAP, GRM5, MST1R, USP33, CREB1, SPAG9, FBXW11, FHIP1B, POMP, CENPU, RPL18A, TAF12, TLK2, DHX15, REL, PSPH, MYBPC3, GADD45G, CAT, DDX5, MTHFD1L, ENO3, RELA, PTPN14, PARD6B, AP3D1, SSR3, MED16, NARF, MEP1B, SIRT2, HSP90B1, ARRB1, ATAD2, DNAJB1, SRPRB, PDXDC1, HDAC4, CSF2RB, ZC3H7B, SYN1, ERBB2, LYN, FSTL1, SLC4A1, IMMT, VCL, KCNJ12, CDK9, AHSA1, PTPN1, USP37, KRT18, VPS16, CACNA1S, SETDB1, CNN1, MED11, CANX, ICA1, ZEB1, ANXA2, IPO4, ST13, PIM2, CD40, CDON, PTPN4, GCA, LIG3, GTF3C3, CRK, RET, MAP1LC3A, PELP1, USP11, IQGAP1, IRF2, SSR4, NIN, CCT3, HNRNPH3, LCN2, HTT, UST, BCAN, DNMT3A, MLF1, PPP1R3B, SUGP2, UBE3C, BRAF, TUBB6, MRPL43, COL6A3, LRIF1, UBE2V1, SUMO2, CRELD1, CIP2A, RXRA, LIN7C, ZSCAN1, UPF3B, ACTR3, APPL1, CTBP1, CCDC92, KIF3A, MAP3K14, PCDHA7, KPNA5, PSMA3, BCL2L12, HOMER1, NME3, ESR2, CCAR1, PTMA, KIFC3, DAZAP2, SMAD7, CUBN, ATG16L1, PSMA7, DLGAP4, TSC22D3, DTNBP1, CHD8, ACTN4, CRYAA, HOMER2, RPL37A, ITGAV, SMARCA4, TPR, TCERG1, AMBP, KRT17, KPNA4, COIL, PIK3R3, MCC, SF1, SAMHD1, KIF5A, SH3BP1, RAPGEF2, MYOM2, CEP350, UFL1, HSFX1, CDC42, RAD54L2, LIN7A, HDAC2, SPTBN1, EMSY, CDK19, RGS2, PDS5A, CASP3, MMS22L, PJA1, CALM1, SIX5, NUP188, SUPT6H, SOS1, LAMC2, TOR1AIP1, RAF1, BAZ1B, TRIAP1, CHEK2, TNK2, CHAT, SUPT3H, ZBED1, GABARAP, WNK2, RING1, MED20, HSPB1, LPXN, DNAJB5, OPRD1, CCNT1, PPP2R2D, RBBP8, IPO8, GPN1, IGSF21, KLHL5, DPY30, ACOT7, ILK, CASP6, PFDN6, PCYT1B, COPG2, MATN2, PKD1, CCT4, ALMS1, GRIK5, BCL2L1, IFT54, HNRNPD, RALYL, KCNMB1, CIC, MDN1, COL17A1, MTPN, FOXRED2, TLN1, SERP1, FCGRT, ABCD3, SIAH1, RHOXF2, CACNA1H, GP9, PRB3, HNF1A, CAMK2G, HDLBP, LDB1, IRF1, KLF5, PCDHA11, RHOB, NF2, CDH3, ZNF76, ATG5, PPP1R12B, ZNF408, CCNC, POLE, GIGYF2, PRKCE, U2AF2, GTF2E2, RPL11, BIN1, MYCBP, GCN1, TXN, PSAP, MAPK13, BICD2, MS4A2, NFRKB, SNW1, LIMK2, EHD4, NSMAF, IPO9, AKTIP, TGFBR1, PPP1R16A, HECTD1, SMAD3, ANAPC7, PRKD1, CLINT1, SMARCC2, IKBKE, GRAP2, CD84, COL12A1, FXR2, UCHL1, KBTBD7, MRPS14, PDPK1, DOK5, DNAJA1, ASH2L, ABL2, AGA, CDC27, GPATCH8, SAAL1, DNM2, GNL3, EEF1G, RIOX2, RIPK1, UBE2D2, PLK1, SAP18, USP54, RPS3, DLG1, CHAF1B, RPS16, BCAR1, MAPRE2, WDR48, GATA3, PDE9A, PUM1, PPFIBP2, PRKACA, CDC5L, KTN1, SEC61B, SLC3A2, SLC9A6, VAMP7, PCDHA3, MAP3K5, KPNA3, ZMAT2, UBE2K, GFI1, ADPGK, HEATR1, AFF2, CHEK1, EZR, ATP1A3, IL6ST, PPP2R1B, PRPF40A, MRGBP, ATM, PSME3, RRAS, MYBBP1A, ARVCF, GNAS, THAP1, POLR2J, CCDC106, SREK1, GRM8, TIMP3, GRIN2D, MAGI1, SOD1, GTF3C1, TOMM22, CTNND1, KRAS, CDK6, RGS7, PLEKHA7, NOL11, UBE2I, EFEMP2, CFTR, MPZL1, LAS1L, TNS3, S100A2, PIK3CB, IGBP1, GAB3, POLR2E, TRIM28, UTRN, BTAF1, MYOZ1, TNIP3, NCF1, ALOX12, PRKCA, ATG3, RPS29, ZNF609, CTNND2, FKBP1A, MED31, ELF3, MAD2L2, SGCZ, USP42, MYOZ3, GRB7, PTP4A3, DARS2, IFNAR1, RAN, MED12, PACSIN2, NMI, MEPE, USP49, FASLG, ACTL6A, C1QBP, TUBA4A, EPHB3, DDX17, RAD23A, DTX1, ASAP2, LYL1, JAKMIP1, LAMB2, KIR2DL1, ZBTB16, ABI1, ZYX, EGLN3, PALS2, BRMS1L, SHBG, PTPRF, TRIM37, BAX, BAD, MRPS25, RPS27A, RPS6KB2, MAD2L1BP, DYNLL1, MYOM1, SLC25A4, RBFOX1, PSMB3, UBA5, OTX2, ADM, IKBKG, SERPINA3, TUBA1B, DCTN3, KRT10, TMEM53, CRB1, NLK, WASL, AKAP6, EPS8L1, ERBIN, ZNF23, SSRP1, BAIAP2, EID1, MAPK3, MYO1A, R3HDM2, CXCL12, TEC, CHD5, HPCAL1, SINHCAF, HMGB2, EGFR, ERH, EXOC7, PRKAA1, VAV1, NCOA6, OLA1, CYCS, ABLIM1, UIMC1, RBX1, P4HB, KRT5, EIF2AK2, UQCRQ, NEO1, STX1A, XPO4, GTF3A, TMOD1, PCGF1, IRS2, MRPL38, BEX4, NHERF2, AMFR, HOMER3, KRT8, TENT5B, EMD, MAPT, EXOSC10, TAF5L, BNIP3, PCDHA12, TFF1, PCDHA8, TRIM68, LAIR1, FER, DNM1, ABAT, BRD10, CTBP2, CSE1L, ZNG1B, IPO11, MYBPH, FURIN, TTC19, RPN2, PACSIN1, RYBP, PSMC3, RPL27A, THBS2, NUP205, FASTK, SMC3, CIDEB, CDHR2, MPL, KRT20, MMS19, MTMR14, ZNF148, RPL5, HIF1A, SMARCA2, MED29, TUBB2A, USP8, RRM2B, AMY1A, NSMF, EPPK1, NUCKS1, AP2S1, AIFM1, CDC73, COL1A1, HSPA1B, KCNA5, ZNHIT6, NRBP1, MED22, ITGB4, LRPPRC, PLA2G4A, PPP1R13B, ELOB, VSTM2L, PDLIM3, ZFYVE9, VDAC1, LRRC7, COPG1, MAST2, TRIM23, TBC1D4, DNAJC5, PPID, TSG101, RNF167, COPB1, ARF1, MBD1, PIAS4, SWAP70, SLC4A3, PEX5, BAK1, MYH9, NCAPD3, BLOC1S6, WDR5, PCGF6, TRDN, MTBP, CCDC88B, ZMIZ2, ELOC, EEF1A2, CENPN, MINK1, RASSF1, ABI2, PECAM1, APLP2, FIBP, SLC4A8, CA9, UBQLN4, EMID1, MED15, TGFB1, MRPS24, APP, NR3C2, RASD2, STAM, SOS2, KDM4B, HELLS, SSPN, CACNA1E, KRT19, LRSAM1, KRT15, MRPL39, ELAC2, CD101, PABPC4, METTL13, MME, DLGAP1, ELF1, FHL1, RRP12, BTK, TOMM70, CSNK2B, RFXANK, CEP250, GNAQ, EIF4G2, STEAP3, TNIP1, CSN3, FRS2, ANAPC2, TRRAP, PHACTR2, PPP2R2B, FLNC, PCDHA6, TAF5, PCGF2, ZBTB32, MRPS33, IL3, TIMP4, MYO1B, RAE1, DYNLRB1, TRIP6, F11R, SNTB2, CASQ2, NAP1L1, CSF3R, GNA12, NEDD4L, TUBA1A, PCDHA1, CBLL1, TP53BP1, CHUK, KAT5, UBTF, ARL1, SPEN, POLR2B, NPHP1, UBE2D4, AGO4, SNX9, PINX1, BRCA1, COL7A1, MARCHF5, PTEN, ZNF804A, PLEKHO1, MORF4L1, ARID4B, CBX7, HIVEP1, TUBB2B, NUCLEOLIN, PHC1, ABCA1, SUMO1, UBXN1, FCGR3B, GAB2, HNRNPA3, BNIP2, STAC, POMT1, MRPS34, BCL3, NOS2, GAD2, MYBPC1, WDR45, ASF1A, NCOA2, DIAPH3, SUCO, MRPS10, ALOX12B, UBE2E1, COP1, MAGEA11, UBE2J1, CASP7, SCD, GAK, RPS8, RPA1, QARS1, CIAO1, USP6NL, FAM135B, GNL2, S100A1, H2BC8, EP300, ATF3, AIRE, SPTAN1, ACAN, CD1B, POLR2I, KCTD13, NRIP1, DKKL1, IKBKB, FBXW8, PRP4K, MCM3, ITSN2, MYPN, ERG28, SNCB, MCM7, TMOD4, HABP4, HSPD1, TRIM3, ATN1, RGS20, EPHA2, IST1, MED27, CAVIN1, IRF9, KDM5C, HMGA2, TOLLIP, TPX2, BMX, WWC3, CCT7, MEGF10, HIRA, CHAF1A, EXTL3, ENTPD6, CAND2, KARS1, CDC23, MED13L, PHYHIPL, RBFOX2, INTS3, STRN, ACTN1, PILRB, ABL1, ZNF766, CBX6, GHR, SCLT1, ATG4A, TBP, BATF2, USP22, RPL23, INO80, DCD, COMMD1, KLRC1, RPL31, MAP3K4, CLDN1, HDAC6, OLFML3, CLEC4F, HESX1, AURKB, LSM6, PRPF6, ARIH2, PLG, RPL26, APC, HOOK3, KLHL8, HGS, TFAP2B, LDOC1, CDK5RAP2, PSTPIP1, IGF2BP1, PDLIM1, VIM, RAD51, HSP90AA1, MET, STMN1, ALB, SKAP2, CTLA4, LBR, RNF2, ATXN2, NECTIN3, STRN4, JUP, GIPC1, OGN, ERICH3, RGL2, CAMK2A, UQCC3, PIM3, SEL1L, SKIC2, LIMA1, NFKBIZ, DUSP15, HSPB3, NR2F2, DPM1, TRADD, CBX8, GAD1, MAP4K4, ITGB3, MAP1A, NKRF, FLNA, MKLN1, PHC2, HSPB2, PPL, CNTNAP1, ITGB1BP2, TRIM7, TNF, SHANK3, PIK3CA, PZP, SSX2IP, TFCP2, KDR, PRKCI, SLC12A6, FAM171A1, MATR3, WASHC3, AGPAT4, ATXN2L, SNAP23, MAX, CST3, NIPSNAP1, CDAN1, WDR20, PPP4C, MED1, PPP1R15A, PSMC6, UFD1, MAPK7, BCL2, CCDC85B, BTG3, DDX46, PABPC1, HSPBP1, KCNIP3, EPHA3, NEK6, PBX2, CS, SLC9A5, DNAAF5, JUN, EPOR, NUP93, KIF1B, GABRA2, PEBP1, FLT3, DNAJA3, CAB39, HSPA8, HSPG2, UGP2, MMP25, SRC, RIPK2, NAP1L5, MED25, DCTN1, XPO5, KMT2A, PMVK, GRK2, CHD3, NUDT21, MYO1D, DNAJC3, DERL1, SPCS2, MED18, USP2, RPS9, GLI3, UNC13D, RACK1, RAD17, CDK8, ZW10, RFC1, MPDZ, LYZ, OPN1LW, ACTA1, TIAM1, ETS1, CIAO2B, EEF1A1, APOE, KCNJ2, HSPA4, ADCYAP1, DNAJB6, PARD3, MITF, MAFF, TUBGCP3, BOC, GTF2E1, RBP1, WBP11, RPS3A, PEPD, REPS2, MAP3K8, PALS1, HNRNPK, SNRNP200, CTNNA1, CXXC1, CCDC59, TNN, FOXO4, CCNG1, ADCY6, UBE2O, CMC1, MYL6, DAAM2, UBE2A, YBEY, EXOC3, ANAPC1, GRB14, CTNNB1, ALDOB, SNIP1, COL4A5, CDH11, AKAP9, CITED1, TLK1, PKM, FTL, PPM1D, SLC34A1, MYL1, MRPS9, FDPS, UBE2D3, NTRK1, TUBB4A, DAXX, QRICH1, DPP3, PINK1, SUCLG2, KAT2A, HNRNPM, EDN2, SUMO4, ABLIM2, SAP130, VEZT, HLA-B, DGKZ, MSN, EBNA1BP2, USP15, TJP1, LCK, EIF1AY, GCLM, GPBP1, MLH1, KAT2B, PTPN6, ID3, MROH2A, SYNM, AHDC1, CLTC, ATR, ANKRD2, STAT3, SMARCE1, IL2RA, PRICKLE3, MEF2A, NUMBL, MARS1, CRYAB, NPHP3, CCDC90B, MYB, PSMB4, YWHAB, NKX2-1, CRKL, NHERF1, YWHAE, CAMK2D, SP3, CAMK2B, TMPO, SLC5A1, EVPL, CENPB, CBLC, NCOR2, IGF2BP2, NFYB, PDZK1, RPS7, SET, EIF6, ST6GALNAC6, MOB4, HNRNPR, FYN, PYGM, FANCC, SREBF2, PITPNA, STAT5B, HSPH1, BGN, ACTN2, SMAD9, HAPLN1, PGAP1, WEE1, RCN2, SATB2, POLA2, EPB41L3, TIAM2, FUBP1, TMEM11, SNAI1, KIF22, UBE2H, VSNL1, FCGR2C, LRP12, SLC9A2, RBBP6, PTK2, PHGDH, ARHGAP1, BCR, STUB1, ZHX2, HUWE1, SIRT1, NUP153, CUL4A, TREML1, ZNF239, SLC25A6, MED10, SHANK2, RNF5, PIAS3, EIF1B, TAL1, RAB8A, RADIL, RPL23A, TAB1, GRB2, IL1B, LMNB1, OS9, FHL2, TNFRSF1A, SMAP1, BMI1, SIGLEC11, TRIP10, PFDN5, TM4SF1, ZNF121, SMC1A, DLGAP2, PVR, C1QTNF9, KDM6A, ESR1, FOXM1, RBP2, TSC1, H2AZ1, MAP2K1, ANKRD23, VPS4A, NUP133, CRYBB2, RNF31, ABRAXAS2, RSF1, SGK1, FCRL3, MED24, SMURF1, LEPR, KHSRP, NET1, SLC22A11, TRIM41, MYO7A, ERCC6, CLSTN1, PRKG1, DEGS1, E2F1, RELB, PGM1, HSPA9, ANKRD1, LGALS3, IARS1, SAP30, SNRPF, PACSIN3, GCC1, SYNC, PIM1, RAVER1, PDGFRA, GBA1, SRP19, DOK1, UNC5CL, GAPDH, TIMP2, KLHL12, DDX21, SFPQ, TRAF1, MDM4, ARMC6, MEA1, GOPC, ARID5A, RAPGEF1, GOT2, CEBPZ, PML, MAP7D1, PPARG, NXPH3, METTL17, MSH6, CIRBP, USHBP1, SREBF1, TRIP4, FBP1, E2F3, CFLAR, UBE2Q2, FOXK2, TRIM39, STK11, SKIL, FGFR1, YY1AP1, TSNAX, ANK1, CAST, KIAA1549L, MRM3, CEBPB, CPNE6, IFNGR1, TCAP, DOCK3, NFKB2, INPP5K, GRIP2, RPS20, CEBPE, UNK, RBL1, PARD6G, CCT5, TRAF6, AXL, SQSTM1, STAT6, PSEN1, EWSR1, MED6, PHYH, PTPRS, ANTKMT, GTF2F1, JAK1, CACNA1D, CMYA5, LRRK2, RAB11B, DDR1, SMC5, SFXN1, BAG4, PTPN12, CCAR2, UBE2U, CSNK2A2, TP53BP2, MDM2, TCEANC, TAF1B, VPS18, PAX7, UBR4, MED8, EPS15, MED28, MED26, LPAR2, TLE1, NOL9, NR3C1, PLCB1, GNA13, STRN3, S100B, RAD1, RBBP5, SVIL, SETD1A, USP19, IL34, FGFR3, BYSL, NDUFA6, CBX2, HOOK1, TOX4, BACE1, UTP15, NFYC, H2AC20, MYOC, ROS1, CSNK2A1, FANCI, PLEKHA5, IGF1R, SLAMF6, MAPK14, RO60, GEMIN4, MED17, ZNF512B, HCK, HSPA1L, NDC1, BAG2, FAM120A, ZC3H10, NOA1, CBLB, CSMD2, UBE2G2, CLTA, PKP4, PLS3, IRS1, MBP, SERBP1, CBX1, ORM1, NCOR1, FBL, COPS6, DFFB, KLF11, MPIG6B, UNC119, MAGED2, PRKAR1B, DYNC1H1, ERBB3, DNAAF4, PHLDA3, KCNAB2, NEDD9, ARHGEF1, SLC2A4, PKD2, GRIN2B, CHMP2B, MAP4K5, GMEB2, APBB1, CAV1, H3-3A, LATS1, CCT6A, DCN, TGOLN2, THBS1, ITGB1, SNRNP70, JAM2, RNF213, TFB2M, MAPK1, CRYBA1, NEB, SKP2, NHERF4, PSMD6, SP1, XPO7, SELE, ARHGEF6, C1orf174, EEF1D, TUBGCP4, BCOR, GOLGA2, HADHA, DMWD, BANF1, DYNLL2, MYH10, ZNF488, VPS41, TRPV1, SPTA1, BANP, GABRB1, MYC, RPL29, ANAPC11, HDAC1, HSF1, PPP2R2C, SYNCRIP, TRAF2, PCDHA2, FANCA, UBE2Z, HCFC2, KCNMA1, TMSB4X, SUPT16H, UBR5, CHD4, LRP2, NOP56, HNRNPL, CEP135, UBE2J2, TNFRSF1B, UTP14A, GRIN1, NBR1, NR1I2, SUMO3, ARHGEF11, MICAL1, MACF1, IGFBP3, SUV39H2, BEND2, G3BP2, ACO1, PSMC4, DLG4, NFKBIE, NPPC, BRD3, MSMO1, FASTKD2, CBL, PILRA, MAP1LC3B, SLC9A4, POLR2G, DOCK1, RNF10, STAT1, CEACAM1, VIP, MOV10, GPRASP1, ATP6V1H, PSMA4, DLG3, USP25, MYL12A, MMP2, OAZ1, EPHB6, KLK3, PQBP1, SLC9A3, AKAP1, RPL38, HAX1, ARHGAP17, MRPS26, DDX41, SGCG, DHX57, FAM193B, HNRNPF, MED7, EXOC4, CEBPA, CEP57, SMURF2, SGCA, SLC4A7, ERBB4, URB2, DVL2, HEXA, GSK3B, COXFA4L2, PHF1, ITGB3BP, MMP17, NRAS, TIE1, PPP6R2, PCDHA9, CCKBR, CBX4, STAG2, STK36, SGCD, SNX7, CLIP4, PXN, IGF2BP3, NUDT9, SF3B3, GTF2B, KANSL1, BTLA, POLR2C, RASGRF1, CSNK1D, MEPCE, POLR1C, PRRC2B, ACTB, SF3A3, TADA2A, AR, GAST, RFC4, RNF11, CDIN1, MSH2, CDC16, NEFM, BORCS5, ARHGEF9, PFKM, SARS2, SMC2, TMBIM4, BBOX1, SMG1, ROCK1, APAF1, RPS11, NUBP2, NCAPG2, FLT4, KXD1, ENO1, LONP2, RPL32, YWHAG, UBE2D1, TNFSF11, TBK1, PTTG1, PIK3CG, ARID4A, CCNK, ASS1, NFKBIB, PLS1, GABARAPL1, TUBA1C, FCHSD1, ATP2A2, APOB, STK4, SPI1, MOK, BRD4, XPO1, BAG3, CDH5, HSP90AB1, KCTD10, RIN3, RASSF5, XIRP2, UBAP2L, ZBTB17, CEP44, DOK4, MXI1, MYOZ2, RAG1, NOP2, MDC1, POLR2H, TADA3, KIFAP3, RPS6KB1, DDX24, SHC1, MED4, NECAB2, NSD2, ZBTB1, HLTF, PSMB2, SARAF, JAM3, MLIP, ZNF335, STAC2, SRP14, PTPRA, IRF8, TRIM63, WASF1, CTTN, CMBL, CASP8, PIAS2, FNDC3B, YY1, TP63, SNX3, H3C14, EGF, CFL1, ANG, AXIN1, UBE2N, RFLNB, GJA1, WDFY3, PHF12, ZMYND19, KRT9, CNTFR, FKBP3, ATP5PF, MBIP, ADAM9, USP7, CA11, RNPS1, PGR, FCGR3A, CHRM3, AVIL, CD93, EDN1, GH1, GCFC2, MAPK8, ZAP70, NFASC, OGFOD2, PRKCZ, GCH1, PSMB7, ITGAE, UBE2E3, ATF7IP, PLD3, SMTN, RTL8A, PFDN2, NPM1, PDIA2, GPR37, PTPN21, SIGLEC7, TERT, ARRB2, HADHB, ITGB5, HRAS, TMEM87A, SF3A2, AMOT, SGMS1, CSTA, ZFHX3, MAD1L1, TAB2, LMNA, TIMP1, PLEKHA4, PREPL, DAG1, KISS1, KIR2DL5A, TRIM27, CXCR4, FYCO1, MAP1B, CWC25, GZMB, TNRC6B, CDC6, PLEKHA6, EZH2, JPH1, FAT4, TTC3, H2BC21, ZSWIM8, SLC9A1, TAF10, MED13, ID4, MRAS, CDKN2A, SACS, NOTCH1, F7, NFKB1, GABBR1, EFTUD2, PNMA1, DOCK9, HK2, COPS5, LDB3, RNF168, JAK2, TUBA8, NCK1, BAG1, POLR2F, PTPRD, JMY, TWNK, MYL11, PLAT, GSPT1, NDUFAF2, DCK, UPF2, RYR2, OGA, SAP30BP, LIFR, HEATR3, NIPSNAP2, PPP2CB, PRKAR1A, MPP7, STK17B, PHPT1, MSR1, PARVB, PARD6A, PON1, DOK2, TNFAIP1, BEGAIN, ADORA2A, RBM48, VBP1, KAT6A, HNRNPU, CLCN3, RAPGEF4, CEP126, MED14, SMAD1, RUVBL1, STK3, TOP1, SERPINE1, NUMB, SH3GLB1, FOXK1, SUPT20H, SNAPIN, POLR3D, KCNA4, TENT5A, MTERF4, VTN, CPSF1, GEMIN7, CAPN1, DNAJB11, NCOA1, HSPA1A, SNTA1, ATG4B, DPPA4, FN1, DDX3X, MYO5A, MX1, ZNF326, EFS, TBCA, PSMB9, MRFAP1L1, INPP5D, ADAM12, EGLN1, STAB2, SH3BP5L, GATA4, USP12, LY9, ING1, SSX2, DHRS7B, RPS6KA2, POMGNT1, SSB, SMAD4, PARP1, ELK3, SMARCC1, SNRPD2, CDH1, MYO18B, UBC, CDK1, PNN, FLT1, TDP1, KCNN2, MID2, TSC22D4, S100A6, TAF6L, HSPA5, PCDHA5, FEZ1, ACTG1, YWHAQ, ITGA6, TONSL, ZMIZ1, FANCD2, FGFBP1, NRAP, PCDHA10, PSMB5, KIR2DL3, POLD2, TANK, MYH3, KRT1, RPP38, SLC25A5, R3HDM1, SUFU, ATP5MG, MAP2, AFAP1, REPS1, TTF1, ITIH1, ANKHD1, H3-4, HSPB8, WNK1, KRT14, PRDX1, YWHAZ, ITGB7, DST, YES1, ASAP1, RFC3, ZHX3, MYH2, POLE4, GSTP1, BHLHE40, NDUFV2, SMAD2, PRKCD, RBPMS, JPH2, NONO, DCLK1, C1orf52, IRS4, HNRNPC, CUL1, SLAMF1, GIT1, MRFAP1, RUVBL2, PRDM1, EPHB2, CD2BP2, ARCN1, RBBP7, CTPS1, GSN, DCLRE1A, MED21, PTPRM, ABCB1, ARHGAP32, AP2A1, FCGR2B, DYSF, SLC8A1, RBP4, TTN, DDX20, CELSR2, MED19, MED9, PRKCB, CSNK1A1, TP73, AJAP1, UBQLN1, CRYGC, PRPF8, PRKCG, PIK3R1, BICRA, TUBA3C, CTTNBP2, RRM2, KEAP1, MSX1, JUND, EP400, ARHGEF2, SRGN, PRX, ISG20L2, MYO18A, PRKAA2, HIPK2, SH3KBP1, CKB, EIF4ENIF1, AGO1, HDAC10, PDS5B, DMPK, PLCG1, ST7, TBC1D5, KRT2, C3, SFN, ACTC1, TTC27, COL18A1, HCFC1, C1orf94, WASHC2C, GOLGB1, RPL34, LSM4, FBXW7, IQGAP2, PPP1R2, RCHY1, BCAP31, MCM5, UBE2W, MRTO4, PNMA2, ANP32A, ANXA1, TP53, POLR2K, GDF9, ZHX1, SORBS1, PIAS1, POM121, RINT1, DES, ZNF133, PLCB3, DLGAP3, NOC2L, BZW1, RIF1, CKM, POLE2, IDH3B, PRRC2A, TMEM160, DGKD, PARP10, VARS2, DLX4, OPTN, MMP14, MVP, CASP1, KMT2C, NOS1, YWHAH, ATP6V1B1, CD6, REST, TAF1, RARA, CELSR1, SRSF11, SYNGAP1

Column: 2044-5040-3-3-S1.xls-Table_S2-Unnamed_4
Caption: within the cluster and these terms were reported as “shared GO” annotations (Additional file **1**)  Additional file 1: Table S1Comprehensive list of PPI of the LGMD-centered network. Column A: Bait gene symbol; Column B: GI number of reference for bait sequence (the name of the protein is indicated in Table S1) Additional file 2: Table S2; Columns C-D: HUGO Gene Nomenclature Committee (HGNC) and Uniprot identifiers for the bait (mapped by DAVID); Column E: Prey gene symbol; Column F: GI number of reference for prey sequence; Column G: Genbank notes for prey protein; Columns H-I: HGNC and Uniprot identifiers for the prey (mapped by DAVID); Column J: PBS category (A to E) for the Y2H PPI; Column K: PPI belonging to the HC network (Y=yes); Column L: Reciprocal hits in our experiment (Y=yes); Column M: Pubmed ID for previously described PPI in mammals; Column N: PPI experimentally validated by immunoprecipitation (IP_pos), co-localisation assays (Coloc_pos) or proximity ligation assays (Duolink_pos). The negative results are also indicated (_neg), Columns O-Q: GO annotation for pairs of proteins sharing a BP, CC and MF cluster, respectively; Column R: Shared NMD associated with the prey protein; Column S: OMIM of the associated NMD  Click here for file
Genes (1001): SORBS1, SPAG9, ASAP1, UBC, TAF1, LRP10, ASH1L, XRCC6, PRDX6, LIMD1, IVNS1ABP, BOC, IL6ST, PEG3, MLX, SULF1, CKM, ZNF181, MAP3K7, CLK1, MACF1, TRIM3, PRKDC, PSTPIP2, ZBTB2, GAS7, RBM22, CLIP1, LARP4B, ALDOA, SOS1, CUL1, PCGF6, ZNF280D, HDLBP, FRMD8, KLHL41, PSMC3, COPB1, HSPG2, ZNF619, EXOC1, IK, CDC123, PTPN23, INTS8, HSPB1, MLLT3, LMO2, FNDC3A, RCN2, SLC12A6, SH3GL1, OSBPL9, UBE2E3, ROCK2, TNFRSF1A, EPRS1, PDLIM3, CD248, CCNC, ACBD3, FLNC, CLASP2, RTRAF, IFT54, PPARA, HSPA1B, NAP1L1, NEK2, PGD, IGBP1, TRIP12, TBC1D22A, NFE2L1, PGM1, KIF1B, MLH3, MYOM2, ACTN2, OLFM1, ATP5F1B, PATJ, LMNA, C1QTNF9, PAK2, LMOD2, PEX1, F8A1, SLC35F5, DNTTIP2, NCOA5, MORF4L1, WDFY1, NUCKS1, KIF11, FUBP1, FAM120A, PTCD3, PCDHB16, FSD2, TRIM27, TRIM54, TTC19, RACK1, ZFHX3, MYOG, RREB1, ARRB2, CLPX, PIAS2, YWHAG, ANKRD26, DNAJA3, FN1, HOOK3, SNAPIN, HMG20A, TBC1D8, RPS6KC1, RRAD, TFIP11, UBE3B, ASXL1, CDK5RAP2, REXO1, ACO1, MED12L, HNRNPK, TLN1, LMCD1, CENPC, NRP1, GPRASP2, LAMA2, KLHL5, SMAD2, SH3GLB2, CSE1L, SCMH1, CEBPZ, PLCE1, PKHD1L1, USP9X, ZNF425, RPA3, PAX7, PTPN11, RCOR3, SFPQ, DLG5, VPS11, SCYL3, ERCC6, MAP7D1, CCDC80, RBM5, CYTH3, ZNF302, EXTL3, ZFHX4, ARHGDIB, ITGB1, XIRP2, GORASP2, GLIS3, SMC1A, FGD5, BRMS1L, TRIM22, MYH7, MDM2, EXOSC10, EEF1G, ZNF592, YWHAZ, MTMR14, RBM12, LAMTOR4, NOTCH2, CUL5, MYOZ3, DHRS3, MED13L, MYBPH, ANO2, TIAM2, LGALS3BP, SLC3A2, SLITRK5, MKRN1, FBN2, GABARAP, CRNKL1, RNF25, CCDC47, ZNF160, CLIP4, SF3B1, SPART, GSE1, GNL3, PLEC, GLUL, ZNF638, CLIC5, SRI, RANBP2, IFIT3, CWF19L2, PTEN, TP53RK, RPIA, WNK1, ATG12, PPP1CC, PPP1R3B, TGFB2, PSME3, RIOK1, ZMIZ1, RSL1D1, SH3GLB1, MCRS1, PTPA, MCL1, DGKD, DOCK9, PXN, KLHL13, HK1, BNIP2, TENM4, SART3, AOX1, AP1G1, PPP2R5E, COL1A2, ADSL, INO80, SET, MBD1, PLAG1, DLST, TPRKB, JMJD1C, HECTD1, IGSF21, AOC3, KALRN, OGFOD1, ME2, EGR1, COL14A1, OLFML2B, VIM, SHTN1, MED14, CXXC5, ACYP2, ZNF12, NUP35, DLG2, CTTNBP2, ANXA2, RYR1, ADCY3, PRKAG3, PSMD7, CRBN, FAM193A, ZCCHC7, HEBP2, WIPF1, WIPF2, FHL1, CCAR1, SUN2, BIRC6, FTH1, PAF1, ZNF623, MXRA7, ATXN1, P4HA1, PIK3R4, NHERF2, ZNF793, GYG1, MRFAP1, TOPORS, PID1, GIT1, PPHLN1, HSPA8, JAKMIP3, NUP133, TNKS, CHORDC1, STAG2, TPM2, BCL6, PPP5C, UBA1, ENO3, NAALADL1, HLA-DRB1, PKM, KDM3B, BIN1, SDCBP, NCOR1, PLA2G12A, SAMHD1, AMOT, DTNBP1, HSPB8, DPY30, NFKB1, ZNF251, ANKRD46, CEP63, COL11A1, EIF4A2, ZBTB38, KRT10, OPTN, SMC2, GATM, RARB, YWHAE, RPL23A, SLAIN2, NRIP1, MEF2C, SUCLG2, PRKD3, DENND4A, NOTCH3, SATB1, BCL3, TRIM24, EIF3G, CD320, LUC7L, RIOK3, KANSL1, ANK2, LAMA4, ITGB5, TKT, HAX1, TEAD1, NRDC, UBQLN2, PSMC1, PHF11, TLK2, RABGGTB, ZMYM4, PCDH1, APEX1, CDC42BPB, MYNN, ARHGEF6, MACROH2A1, PSMD1, PHF1, RPS20, OSGEP, CAPN2, DHX29, MTMR4, ALMS1, TPT1, RABEP1, SMARCC2, TBK1, USP34, BEND5, DST, KAT2B, EPC1, ZBTB1, RALBP1, CAMK2A, RIC8B, FKBP7, TULP3, TDG, CDC37, PSAP, SETD3, MBTD1, DZIP1, GPS2, SNX1, HUWE1, MAZ, ZNF197, NEO1, RPS11, TRIM63, ZNF462, NANS, TRIM55, PPP1R7, COX11, TACC2, XIRP1, SNX5, MYO18B, ARID1B, CIPC, TUBGCP3, VWA8, NCOA4, TSPYL1, HMCN1, NF2, ARAF, RNMT, MADD, KIF5B, CHST12, DNAJC21, UBR4, ANK3, LHFPL6, DYSF, PRPF40A, MYBPC2, KDM6A, ISG20L2, SPRED1, TCF4, FNDC3B, MESD, MYL11, CCT6A, GOLGA3, DNAJA2, LRPPRC, SPTB, ADPGK, ZBTB6, SNAPC3, OBSCN, KANSL1L, PSMD11, TAB3, PARD3, UHMK1, RECK, DCAF6, SMAD4, RDX, RNF123, TOP2B, WASF2, LONRF3, PCNT, UACA, APPL2, G3BP2, CEP152, MAF, AGTPBP1, PHF20L1, UBR3, CCDC69, COL12A1, PIBF1, DUSP12, RPL7L1, ZSCAN23, UBQLN1, ITIH5, TARS1, KIF16B, CASQ1, CEP70, RIDA, SEC31A, SVIL, ADAR, HOOK2, MLF1, OS9, RSU1, MED29, PDE3B, TNNI2, HNRNPR, FAF1, SMARCB1, TRIP11, APPL1, ITGB1BP1, REPS2, AHCYL1, FAM110A, SKP1, RABGEF1, EI24, RGS12, CPEB4, CUL3, NAP1L4, MTUS1, ANKRD50, XAB2, PRC1, CEP170, ZNF627, ANKRD28, NRAP, MYH8, SLMAP, IGF2R, TPM3, PREPL, HIVEP2, ZNF835, DDX18, ARRB1, SON, TRMT1L, VCPIP1, MGA, EIF3L, RNF216, ANKRD1, DACT1, HSP90AA1, ABCF2, MAST2, CNOT1, BTBD1, PTPN21, ZBTB16, DCUN1D1, DNM2, TIMM44, IPO5, CLASP1, CCN2, MMP2, MAPRE1, AKAP11, CTNND1, WIPF3, ACAA2, ITGB1BP2, HSPA9, ECT2, GPCPD1, DIP2A, NIPSNAP2, TEX2, KARS1, RNF11, PDS5B, LRRC2, HSP90AB1, LAMA5, STAC3, ANKRD36B, FKBP15, SDHB, CYLD, USP11, PKN2, ZNF17, DIXDC1, ZFAT, PCDH12, SYNE2, PTK2, PACS2, MYL1, DCPH1, RNF2, ASB2, ATP5F1D, FKBP5, SNX4, AKR1C2, TUBA1B, PGM5, TLN2, TOMM70, RNF41, PRMT2, DAAM1, ACTA1, HECA, PRKAR1A, NPHP3, CSRP3, CYB5D1, ZNF583, DNAJC7, VHL, PLCB4, ZNF23, ARHGAP21, PIAS3, IMPA2, TXNDC5, PPP1CB, COPS6, PUM3, WASL, VCP, ABCF3, MZT1, CHD2, CBX5, MYOZ2, SMOC2, METTL9, NEB, LZTS2, MYCBP2, AFF1, RETREG1, PDE4DIP, INTS4, MYOT, ZNF644, SRP72, OSR2, MYPN, ZNF202, GPC3, KLF10, ZFR, NR2F2, PRRX1, SMARCAL1, KIF3A, SUMO1, FSTL1, UBE2E1, ATP2A3, VWF, SSR2, LIMCH1, FMR1, ARMCX2, PEX5, ABRA, SOS2, PRDM15, RPL9, PDCD6IP, TRIM38, DDX3Y, UTRN, CA3, ZNF407, PPP2R5A, MYH14, ITPRID2, ZNF426, UBE2I, LAMC1, DCTN1, PALLD, SUPT6H, HNRNPLL, CAND2, PHLDB2, ILK, FBXO7, ACADM, KIF27, TAX1BP1, SYNE1, MYH1, GIMAP7, ACSL3, TCF12, ANKFY1, PDZD8, RPS6, VPS35, ZMYM2, EIF3A, DNAJB12, NAV3, KPNA4, CPLANE1, TBC1D4, MYBPC1, TSEN15, PER1, NFX1, DTNA, SKAP2, TRIO, EIF4G2, MTRES1, GSDME, SMAD3, SUPT5H, SUPT16H, PCDH9, ATP2A2, ADD1, GON4L, CMYA5, IQGAP1, SNX6, ARMCX1, ROBO1, ZNF655, ARHGAP18, ZNF41, ZNF264, CTPS1, ZNF875, ROCK1, ANLN, TNKS2, BLOC1S2, NSD2, PSMF1, UTP14C, P4HB, KRT17, ZMIZ2, CDC42BPA, CASP8AP2, GMEB1, TAB2, UGP2, MYLIP, VIRMA, COL1A1, POMP, SEC14L1, DNAJB4, ACTN4, RPL12, MINDY2, COG4, PAM, TRAPPC2, ANKRD23, SENP1, ELP1, CHD4, MSN, PDLIM1, KDM1A, ERBIN, DHX15, HIPK3, ANKHD1, NHLRC2, ZNF600, ZPR1, DSP, PTPN1, ATRX, TNNT1, MAD2L2, DCHS1, DNAJB6, EFR3A, HIVEP1, PCOLCE, KTN1, ANKLE2, MED13, MCM7, DDX17, MYH3, ZBTB33, SERPINF1, ZFX, LENG8, ZNF516, IGFBP5, ATP2A1, UPF2, ACTN3, SMYD1, PIAS1, KDM2A, ASH2L, COL6A3, VAV2, ENO1, PARP4, MORF4L2, TLE4, NPEPPS, RNF10, DES, ZNF33A, SOCS6, FAM114A1, AGL, MRPS9, MRPS15, PACSIN3, TTN, DUSP18, RBM12B, TINF2, HSPB3, TET1, CCDC141, TTC3, GPD1, EIF4B, KMT2E, GSTP1, THRA, THAP12, CEP85L, RBBP5, CLTC, AFG3L2, ZRANB1, RNF167, DMXL2, ATP1A1, RRN3, ABLIM1, ZFP3, RPS15, PHAX, PCCB, POLE2, DROSHA, NHERF1, HEY2, NOSTRIN, KIAA0513, MAP3K5, EHMT2, COPG1, TNNT3, VCL, ACACB, ZBTB44, SHB, PHGDH, WWP1, GIT2, EIF3C, MAN2A2, PLA2G6, TBCE, SMARCC1, SDF4, KIF1C, PTPRM, SPTAN1, RASGRF2, CCNB1, ERAL1, CAVIN1, FLRT3, FILIP1, NARS1, AFTPH, MRTO4, FRMD4A, FDFT1, PXDN, MYOM1, SERPINA3, ZNF430, ZNF417, KDM5A, ABLIM2, PIK3C2A, AKAP12, CRIM1, ZNF675, FASTKD5, CPNE1, UBB, U2AF1, SASS6, SRP68, ABI1, NFIL3, FLNB, RNF138, SMG1, ARCN1, FYCO1, ITCH, REPS1, ZNF223, PCM1, UXT, ELOC, PRKG1, AKAP6, CRYAB, EIF5B, PYGM, RNF4, MKLN1, ABITRAM, KIAA0408, C1orf216, USP1, DESI1, AMPD1, HEY1, UBA6, LATS2, SETD6, ACTC1, CAMSAP2, ARHGAP35, TEAD3, MLF2, CHD8, ELF1, SLC4A2, UGDH, CTNNA1, MRFAP1L1, JPH1, KPNB1, STRADB, ESRRG, MYOM3, PLPP5, ELAPOR2, ZNF521, NOCT, RNF213, TRAF6, ZC3H7A, DLGAP4, NEK9, TNFRSF6B, CLMN, ADAMTS9, GAPDH, PEG10, PDHB, NDUFS1, ABTB2, SSR4, LAMTOR5, DIAPH1, NEDD9, ZNF711, IPO7, ARIH1, ST13, E2F3, AKAP9, RICTOR, MYF6, CD164, SPARCL1, SPTBN1, ZNF143, GINS2, DDX23, MLLT10, RPL4, AKAP1, RPF1, TUT4, PSMD3, TPM1, UBL7, ZBTB40, A2M, COL3A1, TNIP1, PPIP5K1, ATXN10, CCDC171, RPS12, EEF1A1, DENND4B, NELFB, CAB39, EGLN3, SF1, PPP1R27, HK2, STIP1, AKTIP, TGS1, WDR26, GPATCH2L
